Paper: PMC1934370
Gene lists read by software from the paper's tables and supplementary files (Rummagene). Names were converted to human gene symbols, whatever the organism studied; row order is not kept.

Column: 1471-2164-8-192.nxml--Unnamed_0
Caption: analyzed by real-time, quantitative PCR to validate the results obtained using DNA microarray (Table **2**)  Comparison of DNA microarray and real-time PCR measurements. Shown are the mean and the standard error of the mean for at least three independent experimentsGene symbolCDKN1AGADD45AIGFBP3H2AFXFHL2TRIM22
Genes (6): CDKN1A, FHL2, GADD45A, H2AX, IGFBP3, TRIM22
